Paper: PMC11102511
Gene lists read by software from the paper's tables and supplementary files (Rummagene). Names were converted to human gene symbols, whatever the organism studied; row order is not kept.

Column: 41398_2024_2915_MOESM3_ESM.xlsx-Sheet1-Protein_symbol; 41398_2024_2915_MOESM5_ESM.xlsx-Sheet1-Protein_symbol
Genes (999): AARSD1, ABHD14B, ABL1, ACAA1, ACAN, ACE2, ACP6, ACTN4, ACVRL1, ADA, ADAM15, ADGRB3, ADGRE2, ADGRG1, ADGRG2, ADM, AFP, AGR2, AGR3, AGRP, AHCY, AIF1, AIFM1, AIMP1, AKR1B1, AKT1S1, ALCAM, ALDH1A1, ALDH3A1, ALPP, AMBP, AMIGO2, AMN, ANG, ANGPT1, ANGPT2, ANGPTL1, ANGPTL3, ANGPTL4, ANGPTL7, ANXA1, ANXA10, ANXA11, ANXA4, AOC1, AOC3, APBB1IP, APEX1, APLP1, APOM, APP, AREG, ARG1, ARHGAP1, ARHGAP25, ARHGEF12, ARNT, ARSA, ARSB, ARTN, ASGR1, ATG4A, ATP6AP2, ATP6V1D, ATP6V1F, AXIN1, AXL, AZU1, B4GALT1, B4GAT1, BACH1, BAG6, BAMBI, BANK1, BCAM, BCAN, BCL2L11, BCR, BGN, BID, BIRC2, BLVRB, BOC, BRK1, BST1, BST2, BTC, BTN3A2, C1QA, C1QTNF1, C2, CA1, CA12, CA13, CA14, CA2, CA3, CA4, CA5A, CA6, CA9, CADM3, CALCA, CALCOCO1, CALR, CAMKK1, CANT1, CAPG, CARHSP1, CASP2, CBL, CBLN4, CCDC80, CCL11, CCL14, CCL15, CCL16, CCL17, CCL18, CCL19, CCL20, CCL21, CCL23, CCL24, CCL25, CCL27, CCL28, CCL3, CCL4, CCL5, CCN1, CCT5, CD109, CD160, CD163, CD164, CD177, CD1C, CD200, CD200R1, CD207, CD209, CD22, CD244, CD27, CD28, CD2AP, CD300E, CD300LG, CD302, CD33, CD38, CD4, CD40, CD46, CD48, CD5, CD58, CD59, CD6, CD63, CD69, CD70, CD74, CD79B, CD83, CD84, CD8A, CD93, CD99L2, CDC27, CDCP1, CDH1, CDH15, CDH17, CDH2, CDH3, CDH5, CDH6, CDHR2, CDHR5, CDKN1A, CDNF, CDON, CDSN, CEACAM1, CEACAM3, CEACAM5, CEACAM8, CERT1, CES1, CES2, CETN2, CFC1, CFHR5, CGA, CGB3, CHI3L1, CHIT1, CHL1, CHRDL2, CKAP4, CLEC10A, CLEC11A, CLEC14A, CLEC1A, CLEC1B, CLEC4A, CLEC4C, CLEC4D, CLEC4G, CLEC5A, CLEC6A, CLEC7A, CLIP2, CLMP, CLSPN, CLSTN1, CLSTN2, CLSTN3, CLUL1, CNDP1, CNPY2, CNTN1, CNTN2, CNTN4, CNTN5, CNTNAP2, COCH, COL18A1, COL1A1, COL4A1, COL9A1, COLEC12, COMP, COMT, CPA1, CPA2, CPB1, CPE, CPM, CPVL, CPXM1, CR2, CRADD, CRELD2, CRH, CRHBP, CRIM1, CRIP2, CRIPTO, CRISP2, CRKL, CRNN, CRTAC1, CRTAM, CRX, CSNK1D, CST3, CST5, CST6, CSTB, CTF1, CTRC, CTSC, CTSD, CTSF, CTSH, CTSL, CTSO, CTSS, CTSV, CTSZ, CX3CL1, CXADR, CXCL1, CXCL10, CXCL11, CXCL12, CXCL13, CXCL14, CXCL16, CXCL5, CXCL6, CXCL8, CXCL9, DAB2, DAG1, DAPP1, DCBLD2, DCN, DCTN1, DCTN2, DCTPP1, DDAH1, DDC, DDR1, DECR1, DEFA1, DEFB4A, DFFA, DGKZ, DIABLO, DKK3, DKKL1, DLL1, DNAJB1, DNER, DPEP1, DPEP2, DPP10, DPP4, DPP6, DPP7, DRAXIN, DRG2, DSC2, DSG3, DSG4, DUSP3, ECE1, EDA2R, EDAR, EDIL3, EFEMP1, EFNA4, EGF, EGFL7, EGFR, EGLN1, EIF4B, EIF4G1, EIF5A, ELOA, ENAH, ENG, ENO2, ENPP2, ENPP7, ENTPD2, ENTPD5, ENTPD6, EPHA10, EPHA2, EPHB4, EPHB6, EPO, ERBB2, ERBB3, ERBB4, ERBIN, EREG, ERP44, ESAM, EZR, F11, F7, FABP2, FABP4, FABP9, FADD, FAM3B, FAM3C, FAP, FAS, FASLG, FBP1, FCAR, FCER2, FCGR2A, FCGR3B, FCN2, FCRL1, FCRL3, FCRL5, FCRL6, FCRLB, FES, FETUB, FGF2, FGFR2, FGR, FHIT, FKBP1B, FKBP4, FKBP5, FKBP7, FLI1, FLRT2, FLT1, FLT3, FOSB, FOXO1, FOXO3, FSTL3, FUCA1, FURIN, FUS, FUT8, FXYD5, GAL, GALNT10, GALNT2, GALNT3, GALNT7, GAMT, GAS6, GBP2, GCG, GCNT1, GDNF, GFER, GFRA2, GGA1, GGT5, GH2, GHRL, GKN1, GLB1, GLO1, GLRX, GNLY, GOPC, GP1BA, GP6, GPA33, GPC1, GPNMB, GRAP2, GRN, GSAP, GSTP1, GUSB, GZMA, GZMB, GZMH, HAGH, HAO1, HAVCR1, HAVCR2, HBQ1, HCLS1, HDGF, HEXA, HEXIM1, HGF, HMBS, HMOX2, HNMT, HPGDS, HS3ST3B1, HS6ST1, HSD11B1, HSP90B1, HSPB6, HSPG2, HTRA2, ICA1, ICAM1, ICAM3, ICAM4, ICOSLG, IDUA, IFI30, IFNGR2, IFNL1, IFNLR1, IGF1R, IGF2R, IGFBP3, IGFBP6, IGFBPL1, IGSF3, IKBKG, IKZF2, IL10, IL12RB1, IL13, IL13RA1, IL15, IL16, IL17F, IL17RB, IL18, IL1B, IL2, IL32, IL33, IL36R, IL3RA, IL4, IL5, IL6, IL7, IL7R, ILKAP, IMPA1, ING1, INHBC, INPP1, INPPL1, IQGAP2, IRAG2, IRAK1, IRAK4, IRF9, ISLR2, ITGA11, ITGA5, ITGA6, ITGAM, ITGAV, ITGB1, ITGB1BP1, ITGB1BP2, ITGB2, ITGB5, ITGB6, ITGB7, ITM2A, JCHAIN, JUN, KAZALD1, KIFBP, KIR2DL3, KIRREL2, KIT, KITLG, KLB, KLK10, KLK11, KLK12, KLK13, KLK4, KLK6, KLRD1, KPNA1, KRT19, KYAT1, KYNU, L1CAM, LACTB2, LAG3, LAIR1, LAMA4, LAMP3, LAP3, LAT, LAT2, LAYN, LCN2, LEP, LEPR, LGALS7, LGMN, LHB, LIF, LILRA5, LILRB1, LILRB2, LILRB4, LILRB5, LPL, LRIG1, LRP1, LRP11, LRRN1, LSP1, LTA, LTA4H, LTBP2, LTBP3, LTBR, LXN, LY75, LY9, LYAR, LYN, LYPD1, LYPD3, LYVE1, MAD1L1, MAEA, MAGED1, MANF, MANSC1, MAP2K6, MAP4K5, MAPT, MARCO, MASP1, MATN2, MATN3, MAX, MB, MBL2, MCFD2, MDGA1, MEGF9, MEP1B, MEPE, MERTK, MESD, MET, METAP1, METAP1D, METRNL, MFAP5, MFGE8, MGMT, MIA, MIF, MILR1, MLN, MMP12, MMP7, MOG, MPO, MRC2, MSLN, MSMB, MSR1, MVK, MYO9B, MYOC, NAA10, NAAA, NADK, NAMPT, NBL1, NBN, NCAM1, NCAN, NCF2, NCLN, NCR1, NCS1, NDRG1, NECTIN2, NECTIN4, NEFL, NELL1, NF2, NFATC1, NFATC3, NFKBIE, NID1, NID2, NINJ1, NMNAT1, NOMO1, NOS3, NOTCH1, NPDC1, NPM1, NPPB, NPPC, NPTXR, NPY, NQO2, NRP1, NRP2, NRTN, NT5C3A, NTF4, NTRK2, NTRK3, NUB1, NUCB2, NUDT5, NXPH1, OMD, OMG, OPTC, OSM, OSMR, P4HB, PADI2, PAEP, PAG1, PAK4, PAM, PAMR1, PAPPA, PARK7, PCDH1, PCDH17, PCOLCE, PCSK9, PDCD1, PDGFC, PDGFRB, PDP1, PEAR1, PEBP1, PFDN2, PFKM, PGF, PGLYRP1, PHOSPHO1, PI3, PIK3AP1, PILRA, PILRB, PLA2G10, PLA2G4A, PLA2G7, PLIN1, PLTP, PLXDC1, PLXNA4, PLXNB1, PLXNB2, PLXNB3, PMVK, PODXL, PODXL2, PON2, PON3, PPIB, PPM1B, PPP1R2, PPP1R9B, PPP3R1, PPY, PRCP, PRDX1, PRDX3, PRDX5, PRDX6, PREB, PRELP, PRKAB1, PRKCQ, PRKRA, PROC, PROK1, PRSS2, PRSS27, PRSS8, PRTFDC1, PRTG, PRTN3, PSG1, PSIP1, PSMA1, PSMD9, PSME1, PSPN, PTH1R, PTK7, PTN, PTP4A1, PTPN1, PTPN6, PTPRF, PTPRJ, PTPRM, PTPRS, PTS, PTX3, PVALB, PVR, PXN, QDPR, QPCT, RAB6A, RARRES1, RARRES2, RASA1, RASSF2, RBKS, RCOR1, REG1A, REG3A, REG4, RELT, REN, RET, RETN, RFNG, RGMA, RGMB, RGS8, RIGI, RNASE3, RNF31, ROBO1, ROBO2, ROR1, RP2, RPS6KB1, RRM2B, RSPO1, RSPO3, RTN4R, S100A11, S100A16, S100A4, S100P, SAA4, SCAMP3, SCARA5, SCARB2, SCARF1, SCARF2, SCG2, SCGB3A1, SCGB3A2, SCGN, SCLY, SDC1, SDC4, SELE, SELL, SELP, SEMA3F, SEMA4C, SEMA7A, SERPINA12, SERPINA5, SERPINA7, SERPINA9, SERPINB6, SERPINB8, SEZ6L, SEZ6L2, SFRP1, SFTPA1, SH2B3, SH2D1A, SIGLEC1, SIGLEC10, SIGLEC6, SIGLEC7, SIRPB1, SIRT2, SIRT5, SIT1, SKAP1, SLAMF1, SLAMF7, SLAMF8, SLITRK2, SLITRK6, SMAD1, SMOC1, SMOC2, SMPD1, SNAP23, SNAP29, SNCG, SOD1, SOD2, SORCS2, SORT1, SOST, SPARC, SPARCL1, SPINK1, SPINK4, SPINK5, SPINT1, SPINT2, SPOCK1, SPON1, SPON2, SPP1, SPRY2, SRC, SRP14, SRPK2, SSC4D, ST3GAL1, ST6GAL1, STAMBP, STC1, STIP1, STK4, STX16, STX6, STX8, STXBP3, SULT1A1, SULT2A1, SUMF2, TACC3, TACSTD2, TAFA5, TANK, TBCB, TBL1X, TCL1A, TCL1B, TCN2, TDRKH, TEK, TF, TFF2, TFF3, TFPI, TGFBI, TGFBR3, TGM2, THBS2, THBS4, THOP1, THPO, TIE1, TIGAR, TIMD4, TIMP1, TIMP4, TINAGL1, TLR3, TMPRSS15, TMPRSS5, TMSB10, TNC, TNF, TNFAIP8, TNFRSF10A, TNFRSF10C, TNFRSF11A, TNFRSF11B, TNFRSF12A, TNFRSF13B, TNFRSF13C, TNFRSF14, TNFRSF19, TNFRSF21, TNFRSF4, TNFRSF6B, TNFRSF9, TNFSF10, TNFSF11, TNFSF12, TNFSF13, TNFSF13B, TNFSF14, TNNI3, TNXB, TOP2B, TP53, TPMT, TPP1, TPPP3, TPSAB1, TPT1, TRAF2, TREM1, TRIM21, TRIM5, TSHB, TSLP, TUBGCP5, TXLNA, TXNDC15, TXNDC5, TYMP, TYRO3, UBAC1, UBE2F, UMOD, UNC5C, USO1, USP8, VAMP5, VASH1, VASN, VAT1, VCAM1, VCAN, VEGFA, VEGFD, VIM, VMO1, VPS37A, VPS53, VSIG2, VSIG4, VSTM1, VWA1, VWC2, WAS, WASF1, WASF3, WFDC2, WFIKKN1, WFIKKN2, WNT9A, WWP2, XCL1, XG, XPNPEP2, YES1, YTHDF3, ZBTB16, ZBTB17

Column: 41398_2024_2915_MOESM4_ESM.xlsx-Sheet1-Unnamed_0
Genes (5): BCAN, CA14, CDCP1, MOG, NCAN

Column: 41398_2024_2915_MOESM6_ESM.xlsx-GS_DSST_nom_sig_in_PURE-Protein_symbol
Genes (129): ACAN, ACE2, ADAM22, ADM, AGR3, ALDH1A1, ANGPTL1, ANGPTL4, ASAH2, BCAN, BST2, BTC, CA5A, CA6, CASP3, CBLN4, CCL16, CCL19, CCL20, CCL21, CCL27, CCL3, CD200, CD74, CDCP1, CDHR5, CDSN, CES1, CLEC4A, CLSTN2, CNTN1, CNTN5, CPE, CPM, CRH, CRIPTO, CRISP2, CSF1, CSF3, CST6, CXCL12, CXCL17, CXCL8, DKK3, DPEP1, ENTPD6, ESM1, EZR, F7, FABP9, FBP1, FGF19, GDF15, GFRA1, GFRA3, GH1, GHRL, GPC5, GRAP2, GUSB, HAVCR1, HGF, HPGDS, HS3ST3B1, ICAM1, ICAM4, IL10, IL18R1, IL1RN, IL2RA, IL6, INHBC, ITGA5, KAZALD1, KITLG, KLK6, KPNA1, KYNU, LILRA5, LRRN1, MET, MMP12, MSR1, MSTN, NBL1, NCAN, NEFL, NMNAT1, NPTXR, NTRK3, OMD, OMG, OPTC, OSM, PARP1, PLAUR, PLXDC1, PLXNB2, PODXL2, PTN, PTS, RARRES2, RBKS, RGMA, RGMB, SAA4, SCGB3A1, SELPLG, SEMA4C, SERPINA7, SEZ6L, SEZ6L2, SORCS2, SRC, ST3GAL1, SULT2A1, TCL1B, TCN2, THBS2, TMPRSS5, TNFRSF10A, TNFRSF10B, TNFSF12, TNFSF13B, TNXB, TREM1, VEGFA, VWA1, WFIKKN2
